Paper: PMC7987338
Gene lists read by software from the paper's tables and supplementary files (Rummagene). Names were converted to human gene symbols, whatever the organism studied; row order is not kept.

Column: elife-62939-table5-data1.xlsx-Sheet1-Group; elife-62939-fig3-data1.xlsx-Sheet1-Group
Caption: Model: relationship change ~ age_O + sex_O + age mate + age sex class_GM * sibling + s(MeanDen), random = ~(Group|ID_O) + (1|ID_GM)
Genes (6): GPANK1 PRB3 C6orf47 MSH5 BAG6 CLIC1
